Source: Rummagene, which extracts columns of genes from supplementary tables. Genes are given as human symbols even where the study used another organism, and not in the table's order.

Genes (8): MAP2K4, EPB41L4A, ATP2C2, MAGI1, RGL1, CLSTN2, PID1, TSPAN9
Column: pone.0163048.s007.docx-0-S1_Table_Five_top_most_significant_associated_SNPs_with_attention_function_outcomes_ordered_by_significance_10
Caption: Top five most significant SNPs associated with each attention outcome can be found in **S1 Table**  Five top most significant associated SNPs with attention function outcomes (ordered by significance).(DOCX)  Click here for additional data file

Genes (12): KCNQ3, OTOL1, ADAMTS5, CCN2, DOCK5, SQOR, PLG, COXFA4, RBM47, NUFIP1, PRRC2C, DTHD1
Column: pone.0163048.s007.docx-0-S1_Table_Five_top_most_significant_associated_SNPs_with_attention_function_outcomes_ordered_by_significance_11

Paper: PMC5033492
